Paper: PMC4789079
Gene lists read by software from the paper's tables and supplementary files (Rummagene). Names were converted to human gene symbols, whatever the organism studied; row order is not kept.

Column: v1.xml-Table_1-Unnamed_0
Genes (9): ANGPTL4, BCL6, EDN1, LOX, MT1E, MT2A, SGK1, SLC19A2, USP2
